Paper: PMC5682944
Source: Rummagene, which extracts columns of genes from supplementary tables. Genes are given as human symbols even where the study used another organism, and not in the table's order.

Column: v1.xml-Table_1-Gene
Genes (7): TNFRSF11B IL1B IL6 IL10 TNFRSF11A TNF TNFSF11
